Gene lists read by software from the paper's tables and supplementary files (Rummagene). Names were converted to human gene symbols, whatever the organism studied; row order is not kept.

Genes (683): ACIN1, AIRE, AKAP8, AMFR, ANAPC11, AQR, ARID3A, ARID3B, ARID4A, ARID4B, ARID5A, ARID5B, ARIH1, ARIH2, ASCC3, ASF1A, ASF1B, ASH1L, ATAD2, ATF2, ATM, ATRX, ATXN3, AURKB, BACH1, BANF1, BAP1, BARD1, BAZ1B, BAZ2A, BCOR, BICD1, BIRC2, BIRC3, BIRC7, BLM, BLOC1S1, BPTF, BRAP, BRCA1, BRCC3, BRD1, BRD2, BRD3, BRD4, BRD7, BRD8, BRDT, BRIP1, BRPF1, BRWD1, C7, CARM1, CBL, CBLB, CBLC, CBLL1, CBX2, CBX4, CBX6, CBX8, CDC5L, CDC6, CDYL, CDYL2, CENPA, CENPE, CETN1, CETN2, CHD1, CHD1L, CHD2, CHFR, CHRAC1, CIITA, CISH, CITED1, CITED2, CITED4, CNBP, CNOT4, COPS5, CREBBP, CTCF, CUX1, CXXC1, CYLD, DCLRE1C, DDX1, DDX10, DDX11, DDX18, DDX19B, DDX20, DDX21, DDX23, DDX24, DDX25, DDX27, DDX28, DDX31, DDX39A, DDX3X, DDX3Y, DDX4, DDX41, DDX42, DDX47, DDX5, DDX50, DDX52, DDX54, DDX55, DDX56, DDX6, DFFB, DHX15, DHX16, DHX29, DHX30, DHX32, DHX33, DHX34, DHX35, DHX36, DHX37, DHX38, DHX40, DHX9, DICER1, DIDO1, DMAP1, DMTF1, DNAJC1, DNAJC2, DNMT1, DNMT3A, DNMT3B, DNMT3L, DOT1L, DPF1, DPF2, DPF3, DQX1, DTX1, DTX2, DTX3, DTX4, EEA1, EED, EHMT1, ELP3, EP300, EP400, EPC1, EPC2, ERCC1, ERCC2, ERCC3, ERCC4, ETS2, EXOSC10, EZH1, EZH2, FANCD2, FANCG, FANCL, FBH1, FBXO7, FBXO8, FBXW7, G3BP1, GATA1, GATA2, GATA3, GATA4, GATA5, GATA6, GATAD1, GMNN, GTF3C4, H1-0, H1-1, H1-2, H1-3, H1-4, H1-5, H1-6, H1-8, H2AC1, H2AC25, H2AC6, H2AX, H2AZ1, H2AZ2, H3-3A, HAT1, HDAC1, HDAC10, HDAC11, HDAC2, HDAC3, HDAC5, HDAC6, HDAC8, HELB, HELLS, HELQ, HELZ, HIRA, HLTF, HMG20B, HMGA1, HMGA2, HMGB1, HMGB3, HMGN1, HMGN2, HMGN3, HMGN5, HNF1A, HNRNPD, HP1BP3, HR, HRC, IFT74, IGHMBP2, IKBKG, ING1, ING2, ING3, ING4, ING5, IRF2BP1, ISL1, JADE1, JADE2, JADE3, JARID2, JMJD6, JMY, KAT2A, KAT2B, KAT6A, KAT6B, KAT7, KDM1B, KDM3A, KDM4A, KDM4B, KDM4C, KDM5B, KDM5D, KDM6A, KLHDC3, KLHL40, L3MBTL2, LEF1, LNX1, LNX2, LONRF3, LPXN, LRRFIP2, LRSAM1, LSM2, LSM6, LSM7, LUZP2, MACROH2A1, MAP3K1, MARCHF4, MARCHF7, MBD1, MBD2, MBD3, MBD3L1, MBD3L2, MBD4, MCM2, MCM4, MCM6, MCM7, MDM2, MDM4, MECP2, MEFV, MEN1, MEX3B, MEX3D, MGMT, MGRN1, MIB1, MID1, MID2, MITF, MKRN1, MKRN2, MKRN3, MLLT1, MLLT10, MLLT6, MNAT1, MORF4L1, MORF4L2, MOV10, MOV10L1, MSL2, MTA1, MTA2, MTA3, MTF2, MYB, MYBL1, MYBL2, MYC, MYLIP, MYOCD, MYOD1, NAP1L1, NAP1L2, NAP1L3, NAP1L4, NAP1L5, NCOA1, NCOA3, NCOA6, NCOR1, NCOR2, NEK2, NEURL1, NEURL3, NFATC2, NFE2, NHLRC1, NIN, NKX2-5, NOTCH1, NPM2, NSD1, NSD2, NSD3, NUP153, OFD1, OIT3, OTUB1, PADI4, PARP1, PAX3, PAX5, PCNT, PDC, PDZRN3, PEX2, PHC2, PHC3, PHF1, PHF10, PHF12, PHF13, PHF2, PHF20, PHF21A, PHF3, PHF5A, PHF6, PHF7, PHF8, PINX1, PJA1, PJA2, PLA2G4B, PML, PMP22, POLE3, POLQ, POT1, POU2F1, PPIL2, PPP1R9A, PRDM1, PRDM13, PRDM15, PRDM16, PRDM4, PRDM5, PRICKLE1, PRICKLE3, PRKDC, PRKN, PRMT1, PRMT5, PRPF8, PSMD14, PTPN23, RAD18, RAD21, RAD50, RAD51D, RAD54L, RAD54L2, RAG1, RAG2, RAI1, RAPSN, RB1, RBBP4, RBBP5, RBL1, RBL2, RBX1, RC3H2, RCBTB1, RCHY1, RCOR1, RCOR3, RECQL, RECQL4, RECQL5, RERE, RIGI, RING1, RLIM, RNF10, RNF103, RNF11, RNF111, RNF115, RNF121, RNF125, RNF126, RNF128, RNF13, RNF130, RNF133, RNF138, RNF14, RNF141, RNF144A, RNF144B, RNF149, RNF150, RNF166, RNF17, RNF19A, RNF2, RNF20, RNF216, RNF24, RNF25, RNF26, RNF31, RNF32, RNF34, RNF38, RNF4, RNF40, RNF41, RNF44, RNF5, RNF7, RNF8, RO60, RSF1, RUFY1, RUNX2, RUVBL1, RUVBL2, SAP18, SATB1, SATB2, SBF1, SBNO1, SCEL, SCMH1, SENP2, SERTAD1, SERTAD2, SET, SETD7, SETDB1, SETMAR, SF3B1, SH3RF1, SH3RF2, SHPRH, SIAH2, SIN3A, SIN3B, SIPA1, SIRT1, SIRT2, SIRT3, SIRT4, SIRT5, SIRT6, SIRT7, SKIC2, SMAD3, SMARCA1, SMARCA2, SMARCAD1, SMARCAL1, SMARCD1, SMARCD2, SMARCD3, SMARCE1, SMC1A, SMC1B, SMC2, SMC3, SMC4, SMC5, SMC6, SMYD1, SMYD2, SMYD3, SMYD4, SMYD5, SNAPC4, SNRPB, SNRPD1, SNRPD2, SNRPD3, SNRPE, SNRPG, SOX1, SOX10, SOX14, SOX15, SOX21, SOX3, SP3, SPAST, SPI1, SPOP, SRY, SSRP1, STAMBP, STAT3, STUB1, SUPT16H, SUPT4H1, SUPV3L1, SUV39H1, SUV39H2, SVEP1, SYTL4, TADA2A, TAF3, TAL1, TAPBP, TBL1X, TCP1, TEP1, TERF1, TERF2, TERF2IP, TERT, TES, TINF2, TLE1, TLE4, TLK1, TLK2, TNFAIP3, TNFRSF25, TNIP2, TNKS, TOPORS, TPR, TRAF3, TRAF4, TRAF5, TRAF6, TRAF7, TRAIP, TRDMT1, TRERF1, TRIM10, TRIM11, TRIM13, TRIM14, TRIM15, TRIM17, TRIM2, TRIM21, TRIM23, TRIM24, TRIM25, TRIM26, TRIM27, TRIM29, TRIM3, TRIM32, TRIM33, TRIM35, TRIM36, TRIM37, TRIM39, TRIM41, TRIM42, TRIM45, TRIM46, TRIM47, TRIM50, TRIM54, TRIM69, TRIM7, TRIM8, TRPS1, TTC3, TTF1, TTF2, TUT4, UBE2A, UBE2B, UBE4A, UBE4B, UBL3, UBL4A, UBL5, UBR1, UBTF, UCHL1, UCHL3, UCHL5, UFD1, UHRF1, UHRF2, UNK, USP1, USP10, USP11, USP12, USP13, USP14, USP15, USP16, USP18, USP19, USP2, USP20, USP21, USP22, USP25, USP26, USP28, USP29, USP3, USP30, USP33, USP38, USP39, USP4, USP40, USP47, USP48, USP5, USP54, USP7, USP8, USP9X, USP9Y, UTP3, VPS11, VPS18, VPS41, WDR11, WRN, WRNIP1, XIAP, XRCC5, XRCC6, YBX1, YEATS4, YTHDC2, ZBTB33, ZFP64, ZFPM1, ZMYND11, ZNRF2, ZNRF4, ZSWIM2
Column: NIHMS74931-supplement-Supplementary_Table_7.xlsx-Results-Unnamed_0
Caption: on nuclear segmentation and across >5 fields (for actual number of cell counts see **Supplementary Tables S7**)

Genes (713): ACIN1, AIRE, AKAP8, AMFR, ANAPC11, AQR, ARID1A, ARID3A, ARID3B, ARID4A, ARID4B, ARID5A, ARID5B, ARIH1, ARIH2, ASCC3, ASF1A, ASF1B, ASH1L, ATAD2, ATF2, ATM, ATRX, ATXN3, AURKB, BACH1, BANF1, BAP1, BARD1, BAZ1B, BAZ2A, BCOR, BICD1, BIRC2, BIRC3, BIRC7, BLM, BLOC1S1, BMI1, BPTF, BRAP, BRCA1, BRCC3, BRD1, BRD2, BRD3, BRD4, BRD7, BRD8, BRDT, BRIP1, BRPF1, BRWD1, C7, CARM1, CBL, CBLB, CBLC, CBLL1, CBX1, CBX2, CBX3, CBX4, CBX5, CBX6, CBX8, CDC5L, CDC6, CDYL, CDYL2, CENPA, CENPE, CETN1, CETN2, CHD1, CHD1L, CHD2, CHD4, CHFR, CHRAC1, CIITA, CISH, CITED1, CITED2, CITED4, CNBP, CNOT4, COPS5, CREBBP, CTCF, CUX1, CXXC1, CYLD, DCLRE1C, DDX1, DDX10, DDX11, DDX18, DDX19B, DDX20, DDX21, DDX23, DDX24, DDX25, DDX27, DDX28, DDX31, DDX39A, DDX3X, DDX3Y, DDX4, DDX41, DDX42, DDX47, DDX5, DDX50, DDX52, DDX54, DDX55, DDX56, DDX6, DFFB, DHX15, DHX16, DHX29, DHX30, DHX32, DHX33, DHX34, DHX35, DHX36, DHX37, DHX38, DHX40, DHX9, DICER1, DIDO1, DMAP1, DMTF1, DNAJC1, DNAJC2, DNMT1, DNMT3A, DNMT3B, DNMT3L, DOT1L, DPF1, DPF2, DPF3, DQX1, DTX1, DTX2, DTX3, DTX4, E2F6, EEA1, EED, EHMT1, EIF4A3, ELP3, EP300, EP400, EPC1, EPC2, ERCC1, ERCC2, ERCC3, ERCC4, ETS2, EXOSC10, EZH1, EZH2, FANCD2, FANCG, FANCL, FBH1, FBRS, FBXO7, FBXO8, FBXW7, G3BP1, GATA1, GATA2, GATA3, GATA4, GATA5, GATA6, GATAD1, GMNN, GTF3C4, H1-0, H1-1, H1-2, H1-3, H1-4, H1-5, H1-6, H1-8, H2AC1, H2AC25, H2AC6, H2AX, H2AZ1, H2AZ2, H3-3A, HAT1, HDAC1, HDAC10, HDAC11, HDAC2, HDAC3, HDAC5, HDAC6, HDAC8, HELB, HELLS, HELQ, HELZ, HIRA, HLTF, HMG20B, HMGA1, HMGA2, HMGB1, HMGB3, HMGN1, HMGN2, HMGN3, HMGN5, HNF1A, HNRNPD, HP1BP3, HR, HRC, IFT74, IGHMBP2, IKBKG, ING1, ING2, ING3, ING4, ING5, INTS4, IRF2BP1, ISL1, JADE1, JADE2, JADE3, JARID2, JMJD6, JMY, KAT2A, KAT2B, KAT6A, KAT6B, KAT7, KAT8, KDM1A, KDM1B, KDM3A, KDM4A, KDM4B, KDM4C, KDM5B, KDM5C, KDM5D, KDM6A, KLHDC3, KLHL40, L3MBTL2, LEF1, LNX1, LNX2, LONRF3, LPXN, LRRFIP2, LRSAM1, LSM2, LSM6, LSM7, LUZP2, MACROH2A1, MAP3K1, MARCHF4, MARCHF7, MBD1, MBD2, MBD3, MBD3L1, MBD3L2, MBD4, MCM2, MCM4, MCM6, MCM7, MDM2, MDM4, MECP2, MEFV, MEN1, MEX3B, MEX3D, MGA, MGMT, MGRN1, MIB1, MID1, MID2, MITF, MKRN1, MKRN2, MKRN3, MLLT1, MLLT10, MLLT6, MNAT1, MORF4L1, MORF4L2, MOV10, MOV10L1, MRGBP, MSL2, MTA1, MTA2, MTA3, MTF2, MYB, MYBL1, MYBL2, MYC, MYLIP, MYOCD, MYOD1, NAP1L1, NAP1L2, NAP1L3, NAP1L4, NAP1L5, NCOA1, NCOA3, NCOA6, NCOR1, NCOR2, NEK2, NEURL1, NEURL3, NFATC2, NFE2, NHLRC1, NIN, NKX2-5, NOTCH1, NPM2, NSD1, NSD2, NSD3, NUP153, OFD1, OIT3, OTUB1, PADI4, PARP1, PAX3, PAX5, PCGF1, PCGF2, PCNT, PDC, PDZRN3, PEX2, PHC1, PHC2, PHC3, PHF1, PHF10, PHF12, PHF13, PHF2, PHF20, PHF21A, PHF3, PHF5A, PHF6, PHF7, PHF8, PINX1, PJA1, PJA2, PLA2G4B, PML, PMP22, POLE3, POLQ, POT1, POU2F1, PPIL2, PPP1R9A, PRDM1, PRDM13, PRDM15, PRDM16, PRDM4, PRDM5, PRICKLE1, PRICKLE3, PRKDC, PRKN, PRMT1, PRMT5, PRPF19, PRPF8, PSMD14, PTPN23, RAD18, RAD21, RAD50, RAD51D, RAD54L, RAD54L2, RAG1, RAG2, RAI1, RAPSN, RB1, RBBP4, RBBP5, RBL1, RBL2, RBX1, RC3H2, RCBTB1, RCHY1, RCOR1, RCOR3, RECQL, RECQL4, RECQL5, RERE, RFC1, RIGI, RING1, RLIM, RNF10, RNF103, RNF11, RNF111, RNF115, RNF121, RNF125, RNF126, RNF128, RNF13, RNF130, RNF133, RNF138, RNF14, RNF141, RNF144A, RNF144B, RNF149, RNF150, RNF166, RNF17, RNF19A, RNF20, RNF216, RNF24, RNF25, RNF26, RNF31, RNF32, RNF34, RNF38, RNF4, RNF40, RNF41, RNF44, RNF5, RNF7, RNF8, RO60, RSF1, RUFY1, RUNX2, RUVBL1, RUVBL2, RYBP, SAP18, SATB1, SATB2, SBF1, SBNO1, SCEL, SCMH1, SCML1, SCML2, SENP2, SERTAD1, SERTAD2, SET, SETD7, SETDB1, SETMAR, SF3B1, SH3RF1, SH3RF2, SHPRH, SIAH2, SIN3A, SIN3B, SIPA1, SIRT1, SIRT2, SIRT3, SIRT4, SIRT5, SIRT6, SIRT7, SKIC2, SKP1, SMAD3, SMARCA1, SMARCA2, SMARCA4, SMARCAD1, SMARCAL1, SMARCC1, SMARCC2, SMARCD1, SMARCD2, SMARCD3, SMARCE1, SMC1A, SMC1B, SMC2, SMC3, SMC4, SMC5, SMC6, SMYD1, SMYD2, SMYD3, SMYD4, SMYD5, SNAPC4, SNRPB, SNRPD1, SNRPD2, SNRPD3, SNRPE, SNRPG, SOX1, SOX10, SOX14, SOX15, SOX21, SOX3, SP3, SPAST, SPI1, SPOP, SRY, SSRP1, STAMBP, STAT3, STUB1, SUPT16H, SUPT4H1, SUPV3L1, SUV39H1, SUV39H2, SVEP1, SYTL4, TADA2A, TAF3, TAL1, TAPBP, TBL1X, TCP1, TEP1, TERF1, TERF2, TERF2IP, TERT, TES, TINF2, TLE1, TLE4, TLK1, TLK2, TNFAIP3, TNFRSF25, TNIP2, TNKS, TOPORS, TPR, TRAF3, TRAF4, TRAF5, TRAF6, TRAF7, TRAIP, TRDMT1, TRERF1, TRIM10, TRIM11, TRIM13, TRIM14, TRIM15, TRIM17, TRIM2, TRIM21, TRIM23, TRIM24, TRIM25, TRIM26, TRIM27, TRIM29, TRIM3, TRIM32, TRIM33, TRIM35, TRIM36, TRIM37, TRIM39, TRIM41, TRIM42, TRIM45, TRIM46, TRIM47, TRIM50, TRIM54, TRIM69, TRIM7, TRIM8, TRPS1, TTC3, TTF1, TTF2, TUT4, UBE2A, UBE2B, UBE4A, UBE4B, UBL3, UBL4A, UBL5, UBR1, UBTF, UCHL1, UCHL3, UCHL5, UFD1, UHRF1, UHRF2, UNK, UPF1, USP1, USP10, USP11, USP12, USP13, USP14, USP15, USP16, USP18, USP19, USP2, USP20, USP21, USP22, USP25, USP26, USP28, USP29, USP3, USP30, USP33, USP38, USP39, USP4, USP40, USP47, USP48, USP5, USP54, USP7, USP8, USP9X, USP9Y, UTP3, VPS11, VPS18, VPS41, WDR11, WDR5, WRN, WRNIP1, XIAP, XRCC5, XRCC6, YAF2, YBX1, YEATS4, YLPM1, YTHDC2, ZBTB33, ZFP64, ZFPM1, ZMYND11, ZNRF2, ZNRF4, ZSWIM2
Column: NIHMS74931-supplement-Supplementary_Table_4.xlsx-Feuil1_2-Unnamed_1
Caption: We performed a screening using an siRNA library targeting 1167 genes41 (Fig. 5b, **Supplementary Table 4**)

Paper: PMC5755687
